Paper: PMC9536773
Source: Rummagene, which extracts columns of genes from supplementary tables. Genes are given as human symbols even where the study used another organism, and not in the table's order.

Column: mmc7.xlsx-Protein_level-human_ensembl_id
Caption: stoichiometry. We found that individual proteins that are part of a complex48, 49, 50 (**Table S6**)  Table S6. Protein complex annotations and summaries for the CC, DO, and founder strains, related to Figure 3
Genes (1349): SEC16B, ZFYVE21, TAF6, DDB1, SYF2, DPY30, MRPL23, ATP6V1A, GNL3, DLD, POLR3C, AUH, ATP5F1D, EIF5, RPS11, STAG2, COG7, ARID1B, HNRNPD, NOL6, CDK17, ACIN1, SRC, RPL35A, HNRNPR, NOTCH1, MYO1E, PSMB1, NOP10, BUB3, RFC5, CDK11B, CDC73, RBBP7, LARP1, MTA3, MRPL3, STX4, TUBA4A, UBE3A, CDC42BPA, SAP18, EXOSC3, SUPT5H, SEPTIN2, STX16, BLOC1S4, PSMB10, KAT8, HNRNPA3, RPL37A, RPS7, PLCG1, KAT7, GPS2, MCM2, WDR36, PPP3R1, TAF5L, NASP, CCT8, CDYL, RBPJ, RBM5, RAB13, RPN2, PPME1, TBK1, SP3, BTAF1, EEF1D, TRAPPC4, ACTR3B, CHD4, UQCRC1, SRP54, SF3B2, MRPL10, CHD3, EXOSC10, LAMA5, MCMBP, SRP14, INTS15, PBRM1, EXOC7, PPP4C, TBC1D4, PPP6R2, MAP3K7, YWHAQ, ANKRD28, SEC23A, ARCN1, SMARCB1, COPZ2, MED20, BOP1, MPHOSPH6, ATP6V1G1, POLR3A, CNOT7, SEPTIN7, GEMIN2, MRPL38, NDUFS7, HNRNPUL1, RPLP0, POLR2L, CETN2, SEC31B, CCNY, LIG3, EXOSC6, CTBP1, LTV1, PLRG1, RARS1, MAGOHB, AP1S2, EIF3B, UQCRFS1, VPS26B, NUP107, MED17, HTATSF1, CCAR1, TUBB2A, MYBBP1A, RPRD1B, AP2B1, SART3, DNAJA4, TBL3, TP53RK, BCCIP, TANK, ASH2L, MEPCE, SMC3, PPP3CB, SPCS1, RPRD1A, MAEA, TRAPPC5, SRRM2, SEC13, CCT2, NOSIP, PSMA3, TMEM258, JAK1, APH1A, CNOT3, MORF4L2, SNRNP200, ATP5F1B, NDC1, RFC3, CAB39L, NELFCD, SMARCAL1, GNL2, POLR1A, NCOA2, BCKDK, EIF4G3, NUP50, PDP2, POLR2C, LSM6, C9orf78, MRPL4, WDR12, NUP205, STAG1, EIF3J, PRPF38A, ATP6V0A2, NUP214, ACTR2, RABGAP1, STT3B, GNAI3, CBL, RBBP4, PSMB7, ATP5MG, AGO2, CCT7, RPA1, DDX10, POLR2E, ITGA2B, EXOC6B, SSB, EDC4, NUP62, MRPL16, LSM7, DNAH9, MCM4, HSPA2, AP1G1, CDK9, MRPL44, HDGFL3, INTS1, ANAPC5, FOXK1, MAPK3, COG2, YEATS4, NUP98, TUBA1C, RPL37, IQGAP1, ARID1A, POLD1, BCL10, SAP30L, ITGB3, ST13, EAF1, SKIC8, PPP2R2A, DERL2, EIF3L, MRPS11, DDOST, RPL17-C18orf32, MRPL46, EIF3C, ESR1, AQR, SRP68, CPSF6, TAF2, PFDN5, STAT3, HSPB1, COPG1, ABI1, TADA3, MOB3C, TUBA1A, IKBKB, H3-5, CUL4A, EXOSC8, ERCC2, CNOT12, OGDH, TCP1, SNAP23, KAT2B, ILF3, INTS6, MRPS16, POP1, ACTA2, CTDP1, HIRA, SIKE1, HNRNPA2B1, ARF5, MARS1, YWHAG, PQBP1, ERGIC3, HNRNPU, URI1, ANAPC1, EIF3CL, AP3S2, RPRD2, DNMT1, MRPL34, ACTN1, GTF2B, VPS33B, GTPBP4, ARPC1B, PRKAB2, EPRS1, TAF7, USE1, MRPL53, KDM2B, ELP2, GTF2E1, CDKN1B, ATP6V1C1, RPS27L, PRKACA, POLR3B, COPS2, SFPQ, DARS1, PPWD1, RELA, SLC27A5, TRIM28, RBM25, CNOT8, SEC11A, PDHX, SEC24A, MYH9, TP53BP1, GNL3L, HSPA8, PPP2R5D, KDM1A, CDC34, ACSL4, POLB, ERLEC1, RPS28, EIF4G1, SEC11C, COG5, ETF1, MRGBP, EIF1B, TAF4, CPSF2, TCERG1, COG4, PPP2R5E, RPS27, RPL35, PPP2CB, DDX5, SMARCA4, XRCC6, CDC23, SAP130, SNX6, MED14, STK24, USP7, DIDO1, GAPDH, MRPS9, RAF1, POLR3F, MRPL11, PAF1, MARK2, ATF7IP, SUPT16H, GTF2H2, COP1, EHMT1, PPIL2, RPL24, MCM3AP, EVI5, RCOR1, PRPF19, FAM32A, PARP1, NUP54, CLUH, CCT4, EIF3A, UBL5, WDFY2, TLE3, MRPS10, TRAF6, RALY, GTF3C1, MAPK1, CNOT4, DERL1, RABGAP1L, NUP37, SMARCD2, WASF2, STX2, COPS5, COG3, ATP6V1B2, LAGE3, RPLP2, RUVBL1, MSI2, COPS4, GP1BB, NUP93, MRPS6, CD9, SF3A3, ATP5F1E, INPP5K, NMI, FKBP5, RMND5A, RPA3, PDIA3, SMAD4, H2AX, MIF4GD, MRPL17, CDC27, SNRNP70, TUBA1B, RNF2, DDX20, DNAJA2, CXXC1, PRMT5, G3BP1, ELOA, MRPL12, GTF2H3, SLC27A1, TBC1D1, SMARCE1, MAP2K2, RECQL, ACTA1, IL6ST, PRPF31, PDE6D, SEC16A, TRAPPC6B, CHMP7, PXN, YY1, CASC3, ASF1A, ISY1-RAB43, PRKAR2A, HCFC1, RFC4, TDRD3, BRCC3, VAMP4, NDUFA9, AP1G2, SOS2, CHMP2A, SNRPB, BLOC1S2, EIF6, CTNNBL1, RABEPK, KMT2C, KMT2D, PSMC1, ACTBL2, PPP2R1A, INTS9, MSH2, GNB1, VPS18, FBXL20, EEF1G, COX4I1, VPS29, DAZAP1, RPS9, XRCC5, SHROOM2, CDK18, DCTN2, TMED9, RNPS1, AHR, TIMM17A, PDHA1, POLR2H, PSMC3, NCOR1, CUL3, NCBP1, HDAC6, GTF2F1, PIN1, DRAP1, THOC7, AP2A1, YWHAH, CEP350, EEF1A2, EIF2B2, SEC24C, ACTR3C, PSMD8, GNB4, RPS15, TOP1, MRPL28, DDX21, BAZ1B, PDS5B, UTP4, TOMM40L, MRPS14, MED15, HAT1, TLN1, NFKB1, SEC24B, ZEB2, NOS3, MBD2, YPEL5, AAAS, SNRPG, AP1S1, VAV1, NFKBIA, AIMP2, NAT10, PPP6C, TBL1Y, RPS13, PSMA4, GTF3C2, RBBP5, ARF1, CCND1, GRPEL1, H2BC11, PAK2, MRPL27, TMED1, VPS35, POLE4, POLR1E, ZNF830, PPIG, UTP6, MRPL15, TAF1, SMARCC1, PSMD13, PHC3, ACTR1B, PDHB, RBM10, CNN3, SNAPIN, UPF1, PES1, IARS1, DKC1, TAF10, PFDN4, ENY2, MRE11, CNOT10, GNAT3, PSMA2, FUS, STON1-GTF2A1L, ATP5F1A, PPP2R5A, MRPS18C, ATP6V1E1, MCM6, MRPL13, PRKCSH, INO80, RPL26, LARS1, HGS, AFF4, UQCRC2, TRIM33, CPSF3, RPL30, SLTM, RPL38, SNRPA1, HDGF, STK25, PAK1, PSMD4, EXOSC2, GPATCH1, CNOT2, MRPL40, MAD2L1, HNRNPAB, VCP, RPL5, EIF3I, SEPTIN9, ACSL3, RREB1, NUCLEOLIN, SAR1A, XPO1, RPL11, BMI1, RPS14, IK, PATJ, TMED2, CWC27, ISY1, KMT2B, ZRANB2, EIF2S2, PRKAG1, UTP18, CDC37, NCKAP1, STK38, LRRC57, UTRN, RCOR3, GTF2A2, WDR77, PRPF4, PSMB4, ANAPC4, ATP5PD, COPB2, BRMS1, MRPS5, ELL, PCID2, GLE1, WDR59, PSMB2, COPS7A, COX5A, VPS39, CKB, COPS8, TRAPPC1, ACTR5, AP1M1, POLR2I, DDX39A, CAPZA2, WDR75, DMAP1, MRPS25, MNAT1, POLR1D, DNAJA1, ALYREF, NUP210, RPS21, SVIL, UPF3B, EPN1, GTF2H1, SDE2, UQCRQ, CHUK, PAM16, CAPZB, DDX3X, CACTIN, PPP3CA, MRPL1, RPS4X, GAA, CNOT11, MBD3, TGFBI, RYBP, ANAPC10, GPS1, PSMD7, AP3S1, CWC22, PSMD2, PDCD4, ZMAT2, MRPS15, SEPTIN8, MRPL41, VCL, PSMD11, DDX23, GTF3C4, DDX41, TUBB4B, KIN, LARP1B, UBQLN2, YWHAZ, WDR82, CPSF4, BLOC1S5, CALR, RECQL5, HNRNPH1, SNX2, THOC6, COPS7B, POLR3E, RPL7L1, RPL15, PHF10, EIF3G, ARF4, GID8, NAA50, CHMP3, ANAPC2, CDH1, RFC1, SF3B3, MTOR, CSNK2A1, RPS29, MAP3K3, TCIRG1, SIN3B, SMARCA2, ELP5, MGA, HDGFL2, RSL24D1, VTI1A, RRP7A, MSH6, ATP6V1H, GSPT2, CNOT1, PFDN1, ATP5IF1, MLST8, BRD1, INTS4, ELP4, VAMP8, ACTB, PSMD14, TMED10, PPP1CB, CUL1, CCNH, API5, CD47, PHF5A, SEH1L, PRKACB, MRPS35, WAPL, PTPRB, PSMD6, GRB2, DEK, NUP153, DAD1, ITGB2, MYL12A, SMARCA5, MED30, PDRG1, CRCP, RBX1, GTF3C3, SPCS2, TADA1, PSMD10, TLE1, ATP5F1C, MED16, ACTR1A, LCP2, RPS2, POP4, TBL1XR1, CRNKL1, DAG1, AP2M1, TUBG1, PSIP1, HPS5, H1-1, XRN2, ROCK1, RICTOR, RPS24, RNF7, PDP1, MED4, PSMC6, NDUFS3, PTPN11, COPE, EIF2B5, CHMP4B, VPS16, DDX17, ARPC2, PPP2R5B, HSPA9, VBP1, HMGB2, SUPT6H, ZWINT, BABAM2, PALS1, KLHDC3, PFDN2, EED, BRAF, RPL18A, VTI1B, LLGL2, ELOB, TMED5, INTS5, PSMD5, CNOT9, ERH, RAB10, ARPIN, ARNT, RPL39, PRPF3, CCNT1, EIF2S3, RSL1D1, NUP160, RPL23A, GP1BA, MOB3B, LSM3, VPS26A, MCRS1, SEL1L, MOB1A, RRAGB, POU2F1, TAF1L, ARFGAP3, ATP6V0D1, EIF4G2, SRRM1, MEAF6, PTK2, TUBA8, PDK3, CETN3, RPS6, ATP6V1F, GNB2, TPRKB, YWHAE, STEEP1, EIF4E, POLR2A, TRAPPC3, XRN1, MRPL21, NAA10, RPS16, INTS12, BNIP1, PSMC2, NUP88, SMG1, MAGOH, PPP6R1, COX5B, CYC1, SNRPD1, UPF2, CSNK2A2, CDK5, STAM2, YWHAB, RPS5, BLOC1S6, DLST, SELENOS, RPS3A, HDAC2, EXOSC5, PPP1CC, WDR3, DNAAF10, EXOC3, EIF4A3, LSM8, PRKAA1, SNRNP40, EHD2, NUP188, EP300, WDR5, APC, RPL10A, VPS11, PRKAR2B, EXOSC9, CEP131, PSMD9, GTF2A1, RAD21, NCSTN, QARS1, RPL23, HEATR1, EEF1B2, STX18, ILF2, MRPS7, INTS7, CSTF1, SF3A2, RUVBL2, ARMC8, GTF2H2C, LAMB1, PDS5A, RPA2, SF3B4, BCKDHA, RPL34, MED23, MRPL22, BACH1, SEC23B, SNX1, NACA, REL, SNRPB2, RRAGC, MAP2K5, TRA2B, CDC42, ARID4A, MRPS2, SPTAN1, UTP15, TMED3, HSP90AB1, RPLP1, CAV1, KARS1, RPP30, PRKAB1, CLP1, SUGT1, AP2A2, SUZ12, MED7, NCOR2, RPS19, CD2BP2, MECP2, RPL19, HNRNPM, PSMA5, EXOC5, MED24, STRAP, AP3D1, MOB2, XRCC1, WDR26, TOMM70, EXOC8, EIF2B1, RAE1, RALBP1, ARPC5, GSPT1, CHMP6, ZNFX1, SLC27A2, SEPTIN11, HNRNPK, LEO1, PSMB6, KPNB1, MOB1B, TSEN15, VPS41, EWSR1, CAB39, EIF2B4, SNU13, U2AF1, AP3B1, SUGP1, CDC5L, XAB2, TUBB1, RBM39, PI4KA, NUP85, STK38L, FBXL15, ARFGAP2, SAFB2, MAST4, COG1, PSMA7, SIN3A, RPS20, TPR, COG8, TAF5, COPA, COPS6, EXOC6, MRPL32, RAB8B, STT3A, ATP5PB, ACTL6A, MKLN1, AP3M1, ACTR3, CTBP2, PSMD12, STXBP5, TMED4, EIF2B3, COX6A1, NUMB, DPF2, HNRNPF, CDC42BPG, NUP43, NPM1, PIK3R1, CCT6B, PSMD1, LSM5, PRKAG2, ATRX, NDUFA6, MAGED1, INTS8, HNRNPA0, ACTR8, TAB3, PRPF40A, TFAM, ATM, PSMA6, ARID4B, AIMP1, NUDT21, RPL22, TUBB6, MRPL43, POLR1B, PIGU, TIMM21, AP1B1, MED13, DHX15, LUC7L, CDC16, PRP4K, SMC2, SH3KBP1, MRPL2, SF3A1, MOV10, SRP19, RAB8A, DYNC1H1, MED28, NAA15, TIMM23B, TIMM44, NXT1, ATP6V0C, RRAGA, IPO4, GTF3C5, TOMM7, MRPL47, POLR2G, EIF2S1, TBP, INTS2, BSG, EMD, UBE2R2, MED25, RAD50, UQCR10, CCT5, RPS15A, ARPC4, TOMM20, CDC40, RINT1, REV3L, HPS3, ACTR10, EXOSC7, COX7C, TARDBP, DNAJC19, EIF4A2, HSPA4, PHAX, SMARCD1, SNRPD2, THOC2, SMC1A, MTA2, NUP155, ANAPC7, CTR9, UCHL5, ITSN2, RPL32, PSMC4, PFN1, KLHDC10, THOC3, CSTF3, NOLC1, C1QBP, WDR24, TERF2, CNOT6L, WDFY1, PRPF6, SAR1B, STON2, RPL29, LSM4, TMED7, OSGEP, METTL17, DDX6, HMGB1, UBQLN1, RPN1, SF3B6, DNAJC15, NBN, TIMM50, RBL2, MTA1, RPL13, CSTF2T, TAB2, DTNBP1, PCNA, RPL3, DHTKD1, NDUFB6, SKP1, CSTF2, IKBKE, PRKDC, BRK1, PPIH, TJP1, DHX9, ERBIN, MED1, WAS, EXOSC1, COPB1, HMG20A, BLOC1S3, CTNNB1, CBX1, VPS33A, PWP2, SNRPD3, WIPF1, MRPL33, RPL22L1, NFRKB, NCBP2, HDAC1, DCAF5, NDUFA1, NXF1, INTS11, AP1M2, CCNT2, GANAB, RPL7, HLTF, EDC3, DDX50, RPL18, EXOC2, PPP2R5C, TCEA1, ATP6V1D, CUL5, YAF2, ELOC, LLGL1, RO60, HSPA13, LMO7, SF3B5, NDUFAF1, CCT3, TERF2IP, PSMB5, PPP1CA, SEC31A, CUL2, SMN2, TXNL4A, RFC2, ELP3, PPIL3, SMU1, STK26, RANBP10, STX6, MRPS23, GATAD2A, HDAC3, HSP90B1, POLR2D, PSMC5, RPL36, VAMP2, ARPC3, COPS3, THRAP3, SNRPN, UQCRB, MFAP1, MRPL49, OGT, PNN, SYVN1, BCAR1, HSPA5, PSMD3, NFKB2, ELP1, ATP5PO, RANBP2, CD2AP, CREBBP, SSRP1, MAP2K1, CLTC, ATP5MC3, PHC2, EXOC4, STON1, POLE3, NCOA3, CDK11A, MLH1, SMARCA1, RPL6, BRPF3, PDXK, TRAPPC6A, MCM5, SF1, SRP72, DAP3, ITGA6, TIMM17B, DDX1, RANBP9, TOMM40, TAB1, EIF4A1, LAMC1, POLD2, CPSF7, RACK1, ERCC3, NHP2, DHX35, PIGS, RPS25, SUDS3, UQCRH, MAGT1, EZH1, TSEN34, GANC, U2AF2, PRKAR1A, SETDB1, PRMT1, CAPRIN1, MCM7, ARPC5L, COX6B1, THOC5, INTS13, BTF3, ARHGAP17, ECSIT, SAFB, TRAPPC10, POLR2B, MCM3, PCF11, MRPL54, MED8, HPS6, HNRNPDL, BTF3L4, MAPKAP1, BCAS2, SF3B1, EP400, PIGK, POLR1F, FAM50A, ATP6V0A1, COG6, TOMM22, PPP2CA, PIGT, FBL, SLC27A4, RNF113A, UXT, TRAF2, TBL1X, POLR1C, GEMIN4, NAA16, CIT, PRKAA2, DICER1, EFTUD2, PPP1R3B, RPS23, CCDC12, GEMIN5, HEXIM1, NUP133, RPL8, PSEN1, REPS2, PRPF8
